Paper: PMC8985541
Source: Rummagene, which extracts columns of genes from supplementary tables. Genes are given as human symbols even where the study used another organism, and not in the table's order.

Column: Suppl_TableS4.xlsx-NETWORK_ANALYSIS_TF_TARGET-Unnamed_1
Caption: to changes in B and T cell activation, along with inflammation pathways (Supplementary Tables S1–**S4**)  Supplemental data
Genes (84): MAZ, IRF7, ZIC3, FOXJ2, MYOD1, PAX3, PAX2, SREBF1, HLF, FOXD3, CCDC6, EGR1, SMAD3, RUNX1, TCF3, HOXA4, TNFRSF25, STAT4, DR1, SMAD4, FOXA2, ZEB1, GATA1, CREB1, SRF, MEF2A, POU3F2, STAT5B, PAX6, FOXI1, RFX1, EGR2, ATF1, MYCN, ZIC2, HMGA1, POU1F1, ATF4, ELF2, QSOX1, AHR, MAF, POU6F1, MTF1, ETS1, NKX3-1, CEBPA, ZNF384, PAX4, REPIN1, TEAD2, TRIM63, FOXJ1, HNF1A, MECOM, ZIC1, GTF3A, NF1, AR, ZBTB14, GATA3, VDR, SOAT1, PDX1, ARNT, EGR4, NFIL3, SRY, FOXO4, BPTF, NRF1, YY1, MSX1, JUN, MYB, STAT5A, PAX8, IKZF1, ELSPBP1, MEIS1, SPZ1, SP1, HSF2, CEBPB

Column: Suppl_TableS1.xlsx-NETWORK_ANALYSIS_TF_TARGET-Unnamed_1
Caption: itself is deregulated during injury, suggesting it could be master-regulator of the injury response (**Supplementary Table S1**)  Supplemental data
Genes (24): IRF1, FOXA2, GATA1, MAZ, JUN, QSOX1, STAT6, EGR2, REPIN1, GFI1, EGR3, ETV4, STAT4, ELF2, GATA3, RUNX1, ELK1, ELF1, MEIS1, TRIM63, CEBPB, CEBPA, ETS2, AR

Column: Suppl_TableS2.xlsx-NETWORK_ANALYSIS_TF_TARGET-Unnamed_1
Caption: targeted by PU.1, corresponding to the upregulation of the PU.1 transcription factor during injury (**Supplementary Table S2**)  Supplemental data
Genes (36): REPIN1, PAX6, IRF8, CREB1, ELF1, STAT5B, CRX, SOX9, STAT5A, STAT3, REST, ATF3, CEBPB, ZEB1, IRF1, SRF, ZIC3, ETV4, GATA1, RFX1, CCDC6, IRF7, ATF1, TRIM63, EGR3, SREBF1, AR, SP1, ETS2, IRF2, EGR2, SMAD3, RUNX1, TEF, QSOX1, GATA3

Column: Suppl_TableS3.xlsx-NETWORK_ANALYSIS_TF_TARGET-Unnamed_1
Caption: while RT-Ba (rat ortholog to the major histocompatibility complex) showed the largest 6.6-fold downregulation (**Supplementary Table S3**)  Supplemental data
Genes (59): NFE2L1, FOXJ1, ALX4, FOXD1, MAZ, VSX2, GATA6, STAT3, STAT5A, DR1, ETS2, TNFRSF25, ATF6, CDC5L, ZBTB6, REPIN1, VDR, TCF3, ZIC2, TRIM63, MEIS1, HSF1, HOXA4, SRF, STAT5B, AR, IRF1, ELSPBP1, NF1, PLXNA2, MEF2A, POU3F2, BACH1, KLF12, CREB1, MYOD1, JUN, HNF1A, DBP, ATF3, MYCN, NFIL3, IKZF1, PAX2, BACH2, PAX4, QSOX1, MYC, RUNX1, CEBPB, TBP, DDIT3, CEBPA, EN1, ZIC3, IRF8, HSF2, ARNT, USF2
